Paper: PMC9185142 (part 2 of 2)
Source: Rummagene, which extracts columns of genes from supplementary tables. Genes are given as human symbols even where the study used another organism, and not in the table's order.

Column: Supplementary_Data7.xlsx-Sheet1-Table_SVI_A_total_of_1162_over-lapping_genes_of_differential_expression_in_the_GSE40275_and_GSE60052_datasets
Caption: were differentially expressed between SCLC and normal samples in the above datasets (Fig. 1C; **Table SVI**)  Supporting Data
Genes (751): A2M, AASS, ABCA3, ABCA6, ABCA8, ABCC3, ABCC4, ABI3, ABI3BP, ABLIM1, ABLIM3, ACADL, ACE, ACOXL, ACP5, ACSL1, ACSL5, ACSS2, ACTA2, ACTG2, ACVRL1, ADA2, ADAMTS1, ADAMTS4, ADAMTS8, ADAMTS9, ADAMTSL4, ADARB1, ADCY4, ADCY7, ADCY9, ADGRA2, ADGRD1, ADGRF5, ADGRG6, ADH1A, ADH1B, ADM, ADPRH, ADRA1A, ADRB1, ADRB2, AEBP1, AFAP1L1, AGBL1, AGER, AGR3, AGRN, AGTR1, AHNAK, AHR, AIF1, AK1, AKAP12, AKAP13, AKNA, AKR1C1, AKR1C3, ALDH1A1, ALDH1A2, ALDH2, ALDH3B1, ALOX15B, ALOX5, ALOX5AP, ALPL, ALS2CL, AMOTL2, ANGPT1, ANGPTL1, ANKRD1, ANKRD29, ANKRD44, ANPEP, ANXA1, ANXA11, ANXA2, ANXA3, AOAH, AOC3, AOX1, APBB1IP, APLP2, APOC1, APOL3, APOL6, AQP1, AQP3, AQP4, AQP9, ARHGAP15, ARHGAP18, ARHGAP23, ARHGAP24, ARHGAP25, ARHGAP26, ARHGAP27, ARHGAP29, ARHGAP45, ARHGAP6, ARHGDIB, ARHGEF1, ARHGEF15, ARHGEF17, ARHGEF3, ARHGEF6, ARID5A, ARID5B, ARPC1B, ARRB1, ARRDC2, ARRDC4, ARSA, ASAH1, ASPA, ATF3, ATOH8, ATP10A, ATP11A, ATP13A4, ATP2B4, ATP2C2, ATXN1, ATXN7, AVPI1, AXL, B3GNT7, B4GALT1, BAG3, BCAT1, BCL3, BCL6, BCL6B, BCL9L, BRI3, BST2, BTG2, BTK, BTN3A3, BTNL9, C19orf33, C1QA, C1QB, C1QC, C1R, C1RL, C1S, C1orf116, C1orf162, C1orf198, C2, C3, C3AR1, C4B, C4BPA, C5AR1, C7, CA2, CA4, CAB39L, CACNA2D2, CALCOCO2, CALCRL, CAPG, CAPN13, CAPN2, CAPN3, CARD6, CASKIN2, CASP1, CASP10, CASP4, CAST, CAT, CAV1, CAV2, CAVIN1, CAVIN3, CCBE1, CCDC17, CCDC68, CCDC69, CCDC80, CCL18, CCL2, CCL21, CCL3, CCL5, CCN5, CCND1, CCND2, CCND3, CCR1, CCRL2, CD109, CD14, CD151, CD163, CD2, CD274, CD300C, CD300E, CD300LF, CD302, CD34, CD36, CD37, CD38, CD3E, CD3G, CD4, CD44, CD52, CD53, CD55, CD58, CD59, CD69, CD74, CD81, CD82, CD83, CD84, CD86, CD9, CD93, CDC42EP1, CDH11, CDH13, CDH5, CDK6, CEACAM6, CEBPB, CEBPD, CELSR1, CES1, CFD, CFH, CFI, CFLAR, CFTR, CGN, CGNL1, CH25H, CHIT1, CHRDL1, CIITA, CIMIP1, CISH, CITED2, CLDN18, CLDN5, CLEC12A, CLEC14A, CLEC1A, CLEC3B, CLEC4E, CLEC7A, CLIC2, CLIC3, CLIC5, CLIP4, CLU, CMKLR1, CMTM3, CMTM8, CNN1, CNN2, CYRIA, DEPP1, EFCC1, ETS1, ETS2, EVI2B, F11, F13A1, F2RL3, F3, F8, FABP4, FAM107A, FAM20A, FAM78A, FAS, FASN, FAT4, FAXDC2, FBLN1, FBLN5, FBN1, FBP1, FCER1G, FCGR2A, FCGR3A, FCGRT, FCN1, FCN3, FEZ1, FGD2, FGD4, FGD5, FGF7, FGFR2, FGFR4, FGL2, FGR, FHL1, FHL5, FHOD1, FILIP1, FILIP1L, FKBP5, FLI1, FLII, FLNA, FLRT3, FLT1, FLT4, FMO2, FMO3, FMO5, FOLR1, FOLR2, FOS, FOSB, FOSL2, FOXF1, FPR1, FRMD4B, FSTL3, FTL, FURIN, FXYD1, FXYD3, FXYD5, FYB1, FYCO1, FZD4, G0S2, GAB1, GABARAPL1, GABRE, GADD45B, GALNT18, GALNT5, GANC, GAS6, GAS7, GATA2, GATA6, GBP1, GBP2, GBP4, GCNT4, GDF10, GFPT2, GGT1, GIMAP1, GIMAP4, GIMAP5, GIMAP6, GIMAP7, GIMAP8, GIPC1, GJA5, GKN2, GLI3, GLRX, GM2A, GMFG, GNA14, GNA15, GNAI2, GNG11, GNLY, GPC3, GPC5, GPD1, GPD1L, GPM6A, GPNMB, GPR157, GPRC5A, GPRIN3, GPX1, GPX3, GRAMD2A, GRAP2, GRK5, GRN, GSN, GSTM5, GUCY1A1, GUCY1A2, GUCY1B1, GYPC, H6PD, HACD1, HAS2, HAVCR2, HBB, HBEGF, HCK, HCLS1, HCST, HDC, HECW2, HEG1, HEPH, HEYL, HGF, HHIP, HIF3A, HIPK3, HIVEP2, HK3, HLA-A, HLA-B, HLA-C, HLA-DMA, HLA-DMB, HLA-DOA, HLA-DPA1, HLA-DPB1, HLA-DQB1, HLA-DQB2, HLA-DRA, HLA-DRB1, HLA-E, HLF, HMCN1, HMOX1, HPCAL1, HPGD, HSD17B6, HSPA12B, JADE2, JAML, LRMDA, MCEMP1, MIDEAS, MYRF, NECTIN2, NECTIN3, NHERF2, NIBAN2, NTN4, NUPR1, NXF3, OAS2, OASL, OLFML1, OLFML2A, OLFML3, OLR1, OR5P3, OSCAR, OSMR, OSR1, OSTF1, OVCH2, P2RX1, P2RX7, P2RY1, P2RY8, PAG1, PALM2AKAP2, PALMD, PAPSS2, PAQR5, PARD3B, PARP14, PARP4, PARVA, PARVB, PCDH1, PCDH12, PCDHGC3, PCSK5, PDE3A, PDE4A, PDE4D, PDGFA, PDGFB, PDGFRA, PDGFRB, PDK4, PDLIM1, PDLIM2, PDLIM3, PDLIM5, PDPN, PDXK, PDZD2, PDZK1IP1, PEAR1, PEBP4, PER1, PFKFB3, PGC, PGCKA1, PGGHG, PGM5, PHACTR2, PHLDB2, PIGR, PIK3AP1, PIK3R1, PIP5K1B, PKNOX2, PLA1A, PLA2G1B, PLA2G4F, PLAAT4, PLAC8, PLAC9, PLAGL1, PLAT, PLAUR, PLCB2, PLCD1, PLCE1, PLD1, PLEK, PLEKHF1, PLEKHG1, PLK2, PLK3, PLLP, PLPP3, PLS3, PLSCR4, PLTP, PLXDC2, PLXNA2, PML, PMM1, PMP22, PODN, PODXL, POR, PPARG, PPFIBP1, PPIC, PPM1F, PPM1M, PPP1R14A, PPP1R15A, PRAM1, PRDM1, PRELP, PREX1, PRF1, PRG4, PRICKLE1, PRICKLE2, PRKCD, PRKCE, PRKCH, PRKCQ, PRKCZ, PRKG1, PRNP, PRODH, PROS1, PROSER2, PRSS23, PRSS8, PRX, PSTPIP2, PTAFR, PTGDR, PTGDS, PTGER2, PTGER4, PTGIR, PTGIS, PTGS2, PTPN13, PTPN14, PTPN21, PTPRB, PTPRC, PTPRE, PTPRG, PTPRM, PXN, QKI, RAB11FIP1, RAB20, RAB27A, RAB27B, RAB31, RAB8B, RAC2, RAI2, RAMP2, RAMP3, RANBP3L, RAPGEF5, RARA, RARRES2, RASGRF1, RASGRP2, RASIP1, RASL11A, RASL12, RASSF2, RASSF5, RASSF8, RBMS1, RBMS2, RBMS3, RBP4, RBPMS, RCSD1, RECK, REL, REST, RFLNB, RFTN1, RGS2, RHBDF1, RHBDF2, RHOB, RHOBTB2, RHOC, RHOF, RHOG, RHOJ, RILP, RIN2, RIN3, RIPK3, RIPOR1, RNASE1, RND1, RND3, RNF122, RNF128, RNF149, SH2D3C, SH2D4A, SH3BP5, SH3D19, SH3RF1, SH3RF2, SHANK3, SHC3, SHE, SHROOM4, SIAE, SIDT2, SIGLEC1, SIGLEC9, SIPA1, SIRPA, SIRPB1, SIRPB2, SLA, SLAMF8, SLC11A1, SLC15A2, SLC16A5, SLC19A3, SLC1A1, SLC22A3, SLC25A37, SLC2A10, SLC2A3, SLC31A2, SLC34A2, SLC38A5, SLC39A8, SLC40A1, SLC43A2, SLC44A2, SLC4A4, SLC5A8, SLC5A9, SLC6A14, SLC6A4, SLC7A2, SLC7A8, SLCO2A1, SLCO2B1, SLFN5, SLIT2, SLIT3, SLPI, SMAD3, SMAD6, SMAD7, SNED1, TAMALIN, TCIM, TENT5B, THEMIS2, TMEM273, UNC13B, UNC13D, UNC5C, UNC93B1, UPK3B, UPP1, USP25, USP53, UTRN, VAMP5, VAMP8, VASN, VASP, VCL, VDR, VEGFC, VEGFD, VEPH1, VGLL3, VIM, VIPR1, VNN2, VPS37B, VSIG2, VSIG4, VSIR, VWF, WARS1, WAS, WFS1, WIF1, WNT2, WTIP, WWC2, WWC3, WWTR1, XAF1, YAP1, ZBTB16, ZBTB38, ZBTB4, ZC3H12A, ZDHHC11B, ZEB2, ZFP36, ZFP36L1, ZFP36L2, ZFPM2, ZHX2, ZNF106, ZNF366, ZYX

Column: Supplementary_Data7.xlsx-Sheet1-Unnamed_1
Caption: were differentially expressed between SCLC and normal samples in the above datasets (Fig. 1C; **Table SVI**)  Supporting Data
Genes (396): AACS, ABTB3, ACADM, ACBD7, ACTL6B, ACTR6, ACYP1, ADAM22, ADAMTS18, ADCY1, ADCYAP1, ADD2, AGBL4, AGPAT5, AMPH, ANLN, AP3B2, APLP1, APOO, ARHGAP11A, ARL6IP1, ARL6IP6, ASCL1, ASF1B, ASNS, ASPM, ASRGL1, ASXL3, ATAD2, ATCAY, ATP1A3, ATP5MJ, ATP8A2, ATRNL1, AURKA, AURKB, B3GALT5, B4GALT6, BARD1, BMAL2, BRCA1, BRIP1, BUB1, BUB1B, BUB3, C17orf75, C18orf54, C2orf15, C5orf34, CA8, CACNA1A, CADPS, CALB1, CAMK1D, CAMK2B, CASP6, CASP8AP2, CBFA2T2, CBLN1, CBX3, CBX5, CCDC14, CCDC34, CCNA2, CCNB2, CCNE1, CCNE2, CCNF, CCT2, CCT3, CCT5, CDC20, CDC25A, CDC25C, CDC5L, CDC6, CDC7, CDCA2, CDCA3, CDCA4, CDCA5, CDCA7, CDCA8, CDKN2A, CDKN2C, CDKN3, CENPA, CENPF, CENPI, CENPK, CENPL, CENPM, CENPN, CEP15, CEP192, CEP250, CEP76, CEP78, CHAF1A, CHAF1B, CHD1L, CHD7, CHEK1, CHGB, CHN2, CHRNA3, CHRNA5, CHRNB2, CIART, CIT, CKAP2, CKAP2L, CKAP5, CKS1B, CLGN, CLSPN, CLSTN2, CNIH2, EXO1, EXOSC2, EXOSC5, EYA1, EYA2, EZH2, FADS1, FADS2, FAM111B, FANCA, FANCB, FANCD2, FANCG, FANCL, FANCM, FBL, FBXO16, FBXO43, FBXO45, FBXO5, FEN1, FGF9, FIGNL1, FKBP3, FKBP4, FMN2, FOXM1, FRMD5, FSD1, FZD3, GAS2L3, GDAP1, GEMIN6, GGH, GINS1, GINS3, GINS4, GMNN, GMPS, GNAO1, GNG3, GNG4, GPR137C, GPR180, GPR19, GPRC5B, GPSM2, GPT2, GRIK3, GRM2, GRM8, GRP, GTF2A2, GTPBP8, GTSE1, H1-2, H1-5, H2AC11, H2AC12, H2AC15, H2AC16, H2AC4, H2AC8, H2AZ2, H2BC11, H2BC13, H2BC15, H2BC18, H2BC21, H2BC5, H2BC9, H3C1, H3C10, H3C11, H3C2, H3C3, H3C4, H3C7, H3C8, H4C1, H4C13, HACE1, HCN3, HDAC2, HELLS, HES6, HLTF, HMGB2, HMGB3, HMGN2, HOOK1, HOXD10, JPT1, KNL1, KNSTRN, MGME1, NSD2, NUCKS1, NUDT21, NUP155, NUP205, NUP43, NUP54, NUSAP1, OCIAD2, OIP5, ONECUT2, OXCT1, PAFAH1B3, PAICS, PARP1, PARP2, PAXIP1, PBK, PCBP3, PCDHB9, PCLO, PCNA, PCSK1, PCSK2, PEX5L, PFN2, PGBD1, PGBD5, PHGDH, PHYHIPL, PIAS2, PIGX, PIMREG, PKIB, PKP2, PLK1, PLK4, POLA2, POLB, POLE, POLE2, POLQ, POLR3K, POT1, PPAT, PPIL1, PPM1E, PRC1, PRKDC, PROM1, PROX1, PRPF39, PRR11, PRTFDC1, PRUNE2, PSAT1, PSIP1, PSPH, PTTG1, QPCT, RAB39B, RAB3B, RAB3C, RAB3IP, RAB9B, RACGAP1, RAD21, RAD51AP1, RAD54B, RAD54L, RASSF6, RBBP4, RBBP8, RBL1, RBP1, RCC2, RDM1, RELN, RFC2, RFC3, RFC4, RFWD3, RGS17, RHBDL3, RHNO1, RIBC2, RIMBP2, RIMS2, RMI1, RNASEH2A, RNF138, RNF182, SH3GL2, SHMT2, SIX1, SKP2, SLC16A1, SLC1A4, SLC25A40, SLC2A1, SLC38A1, SLC4A8, SLC5A3, SLC7A14, SLCO5A1, SLF1, SMAD9, SMC1A, SMC4, SMPD3, SMS, SNAP25, SNAP91, SNRPA, SPDL1, STRIP2, TBC1D31, TICRR, TOP6BL, UNC13A, UNG, UPF3B, UPP1, USP1, USP37, UTP11, WASF1, WDHD1, WDR53, WDR62, WDR76, WNK3, XPO5, XRCC2, YEATS4, ZC3H8, ZDHHC13, ZDHHC22, ZFP30, ZFP69B, ZFP90, ZIC2, ZMAT4, ZNF124, ZNF221, ZNF229, ZNF260, ZNF3, ZNF320, ZNF326, ZNF367, ZNF397, ZNF480, ZNF510, ZNF525, ZNF528, ZNF543, ZNF544, ZNF551, ZNF557, ZNF607, ZNF610, ZNF611, ZNF639, ZNF669, ZNF670, ZNF680, ZNF681, ZNF695, ZNF706, ZNF711, ZNF713, ZNF718, ZNF749, ZNF766, ZNF780A, ZNF780B, ZNF85, ZNF93, ZWILCH, ZWINT, ZYG11A

Column: Supplementary_Data11.xlsx-WGCNA_darkgrey-Table_SX_1156_hub_genes_associated_with_clinical_features_of_small-cell_lung_cancer_by_Weighted_gene_co-expression_network_analysis
Caption: P=1×10−4. The dark grey module was selected as the hub module and 1,156 genes (**Table SX**)  Supporting Data
Genes (1044): AADAT, AASS, AATF, ABCA5, ABCD1, ABHD2, ACAA2, ACAD8, ACADVL, ACBD7, ACE2, ACOT1, ACSM3, ACTB, ACTL6B, ACVR2B, ADAM20, ADAM23, ADAM7, ADAMTSL2, ADARB2, ADCK1, ADCY3, ADD2, ADNP2, ADSL, AFF1, AFF3, AFG3L2, AFMID, AGAP3, AGFG2, AGPAT3, AGPAT5, AGR2, AGR3, AGTPBP1, AGXT, AHNAK2, AIFM2, AIRIM, AK1, AKAP12, AKR1B1, AKR1C3, AKR1C4, ALDH1B1, ALDH9A1, ALDOC, ALG12, ALLC, ALPK1, AMBN, AMELX, AMELY, AMER1, AMFR, AMOTL1, AMPD2, AMPH, AMT, ANGPTL3, ANK1, ANKIB1, ANKK1, ANKRD13C, ANKRD31, ANKRD54, ANKS6, ANLN, ANXA11, ANXA2, ANXA6, AOPEP, AP3B1, APBA1, APBA2, APLP1, APOA1, APOO, ARAP1, ARFGAP2, ARFRP1, ARHGAP11A, ARHGAP32, ARHGEF10, ARHGEF18, ARK2N, ARL11, ARL13A, ARL15, ARL6IP4, ARL6IP6, ARMC7, ARMC8, ARMH3, ARMH4, ARNT2, ARPP19, ARSD, ASB13, ASNS, ASTN1, ASXL2, ASXL3, ATAD2, ATAD5, ATCAY, ATF3, ATF7, ATG4D, ATG7, ATP13A1, ATP2A3, ATP5PO, ATP6AP2, ATP6V0A2, ATP6V0E1, ATP9B, ATXN10, ATXN2L, ATXN3L, AUNIP, AURKA, AURKB, AUTS2, AXDND1, B3GALT2, B4GALNT1, B4GALNT3, B4GALT2, B4GALT4, B4GALT6, BAAT, BACE1, BAIAP2L1, BAZ1B, BCAM, BCAR1, BCL2L15, BCL7A, BCL7B, BCL9, BMAL2, BORCS6, BRAP, BRCA1, BRCA2, BRD4, BRF2, BRIP1, BTBD3, BTN2A2, BTN3A2, BTNL9, BUB1, BUB1B, C18orf54, C1GALT1, C1QTNF5, C1orf141, C1orf146, C1orf198, C1orf50, C1orf53, C1orf94, C5AR2, C7orf25, C9orf40, CABLES2, CABYR, CACNA1C, CACNG4, CADM3, CAMP, CAPNS1, CAPNS2, CAPRIN1, CAPRIN2, CARMIL3, CASK, CASP14, CASP2, CASP7, CASP8, CASQ2, CAST, CAT, CATSPERE, CAVIN1, CBL, CBX2, CBX3, CBY1, CC2D1A, CCDC14, CCDC17, CCDC178, CCDC34, CCDC77, CCDC82, CCDC93, CCL26, CCNA1, CCNA2, CCNB2, CCNQ, CCSAP, CD200, CD47, CDC25A, CDC25B, CDC27, CDC45, CDC7, CDCA2, CDCA3, CDCA5, CDCA7, CDCA7L, CDH19, CDH24, CDH3, CDH7, CDIN1, CDIPT, CDK5R1, CDK5RAP1, CDK5RAP2, CDK5RAP3, CDKL4, CDKN1C, CDR2, CDRT4, CDS2, CDT1, CEACAM6, CEACAM8, CEBPG, CELF4, CELF5, CELSR2, CENPA, CENPE, CENPO, CENPV, CEP152, CEP170, CEP55, CEP72, CEP76, CEP78, CEP89, CER1, CES3, CETN1, CFAP141, CFAP161, CFAP53, CFAP61, CFLAR, CHAC1, CHAF1A, CHCHD4, CHD5, CHD9, CHEK1, CHKB, CHMP1B, CHMP4B, CHMP7, CHN1, CHORDC1, CHPF, CHRM1, CHST12, CHST5, CHST6, CIAPIN1, CIB2, CIDEC, CITED4, CKAP2, CKAP2L, CKB, CKS1B, CKS2, CLDN12, CLDN20, CLGN, CLN5, CLPB, CLPS, CLRN3, CLSPN, CMKLR2, CMYA5, CNGA4, CNIH2, CNN1, CNOT3, CNRIP1, CPAP, CSRNP1, CSRNP2, CYREN, CYTH2, DCAF12L2, DCAF8, DENND5A, DESI2, DGLUCY, DNAAF5, DNAI7, DNHD1, DRC2, DRC7, DZANK1, EDDM3A, EQTN, ERICH5, ERVFRD-1, ETV1, EVC2, EXO1, EXO5, EXOC4, EZH2, FAIM, FAM131B, FAM177A1, FAM217A, FAM222A, FAM222B, FANCC, FARP2, FASTKD5, FAT2, FBXL18, FBXO27, FBXO3, FBXO31, FBXO32, FBXO43, FBXO7, FBXW10, FBXW10B, FBXW4, FCSK, FEM1C, FES, FGD4, FGF12, FGF5, FHIT, FHL1, FHOD3, FJX1, FLRT3, FNDC7, FOS, FOSB, FOXA2, FOXK1, FOXM1, FOXR1, FREM2, FRMD5, FRMPD4, FRRS1, FRY, FSD1, FSD1L, FUS, FUT4, FXYD6, FYCO1, G6PC3, GAB2, GABPB2, GABRB1, GABRR2, GAD2, GALC, GALNT12, GALNT13, GALNT3, GATAD1, GATD1, GATM, GC, GCDH, GCK, GCNT1, GEM, GEMIN7, GFPT1, GFRA2, GFRAL, GGH, GID8, GIGYF1, GINS1, GIPC3, GJA1, GLDN, GLRA3, GLT1D1, GLUD2, GMPS, GNAI1, GNAZ, GNG2, GNG3, GOLM1, GOLPH3, GOLPH3L, GPM6B, GPR160, GPR161, GPR85, GRIK1, GRIN2C, GRIPAP1, GRK7, GSDMD, GSK3A, GSTA1, GSTO1, GSTP1, GSTT4, GTF3C1, GTF3C4, GTPBP1, GTPBP3, H1-10, H1-5, H2AC12, H2AC21, H2AC25, H2AZ2, H2BC1, H2BC11, H2BC12, H3C3, H3C4, H4C4, H4C5, HASPIN, HAT1, HAUS1, HCFC1, HDAC11, HDAC3, HDAC7, HDGF, HDGFL3, HDHD2, HDHD3, HELLS, HERC2, HEXD, HFE, HHLA2, HILPDA, HIPK2, HIPK3, HIVEP2, HLA-A, HLA-E, HLA-G, HLCS, HMGCL, HMGXB4, HMSD, HNMT, HNRNPA2B1, HNRNPD, HNRNPM, HNRNPUL2, HOXA10, HOXA11, HOXA2, HOXA3, HOXA7, HOXA9, HOXD3, HP, HPS4, HROB, HSD17B13, HSD17B4, HSPA14, HYCC1, IFT25, ILDR2, INO80C, ITPRID1, JADE2, JADE3, JKAMP, KNL1, LCOR, LPAR6, LPCAT1, LRATD2, LRIF1, LRRC74A, LURAP1, LURAP1L, LYVE1, MCMDC2, MCRIP2, MECOM, METTL25, MEX3D, MIDEAS, MIEF1, MIGA2, MIS18A, MIS18BP1, MPHOSPH8, MROH9, MSANTD3, MTFR2, MTG2, MVB12B, NAMPT, NHERF1, NOL4L, NPR3, NT5DC3, NTMT1, NTN4, NUDCD1, NUDT15, NUDT19, NUMB, NUP153, NUP188, NUP205, NUSAP1, NXPE1, NXPH1, OAZ1, OAZ3, ODF2, OIP5, OLFM1, ONECUT2, OPCML, OPRM1, OR10P1, OR10V1, OR13C3, OR14J1, OR14K1, OR2J2, OR2J3, OR4A15, OR4K1, OR4K15, OR4K2, OR4N2, OR51A7, OR51B6, OR51E2, OR51F2, OR51L1, OR51T1, OR52B4, OR52I2, OR52N4, OR5AP2, OR5AU1, OR5F1, OR5H15, OR5V1, OR6C2, OR6K6, OR8H1, OR9A2, OR9A4, ORC1, ORC6, OTOP3, OXTR, P2RY12, PABPC1L, PACSIN1, PAK5, PAK6, PANK1, PARD3B, PARD6G, PARP2, PARVA, PASK, PAX6, PAXIP1, PBK, PBX4, PBXIP1, PCBP4, PCDH15, PCDHGA8, PCDHGB4, PCDHGB5, PCGF6, PCNX3, PCSK5, PCSK6, PCTP, PCYOX1L, PDCD10, PDCD5, PDCL, PDE10A, PDE1B, PDE2A, PDE6A, PDE7B, PDE8A, PDGFD, PDHX, PDIA6, PDP2, PDZD2, PDZD4, PELI1, PFDN5, PFKL, PGAP3, PGCKA1, PHEX, PHF11, PHF13, PHGDH, PHKG1, PHKG2, PHLPP1, PHPT1, PIANP, PIAS1, PIAS4, PICK1, PIGT, PIGZ, PIK3R5, PILRB, PIM1, PIMREG, PIPOX, PITPNM1, PIWIL1, PJA2, PKHD1, PKHD1L1, PKIB, PKN1, PKP2, PLAAT2, PLAGL2, PLAUR, PLCG1, PLCXD2, PLEKHG3, PLK1, PLLP, PLPP7, PLXNA2, PLXNC1, PMAIP1, PMM1, PMP2, PNRC1, POFUT2, POLA2, POLD1, POLD2, POLDIP3, POLG, PON1, POP4, POPDC2, POU3F4, POU6F1, POU6F2, PPA1, PPARA, PPARD, PPFIA2, PPIL2, PPOX, PPP1R16A, PPP1R9B, PPP2R2B, PPP2R3A, PPP3R1, PPP3R2, PPWD1, PRC1, PRDM11, PRDM4, PRDX3, PRELID3B, PRG4, PRKACA, PRKACB, PRKAR2A, PRKAR2B, PRKCE, PRKCZ, PRNP, PROSER1, PROX2, PRPF19, PRPF8, PRR11, PRR14L, PRR15, PRRC1, PRSS16, PRSS27, PRUNE2, PSG8, PSMA5, PSMC3IP, PSME1, PSME2, PTCD2, PTGR2, PTGR3, PTPDC1, PTPN2, PTPRN, PTPRN2, PTPRO, PTPRZ1, PURB, PUS1, PUS7, PUS7L, PWWP2B, PXN, PYM1, QRICH2, RAB11A, RAB11B, RAB11FIP5, RAB12, RAB15, RAB19, RAB29, RAB32, RAB39B, RAB3C, RAB5B, RAB5IF, RAB6B, RAD51, RAD51AP1, RAD9A, RAE1, RALA, RALY, RAPGEF4, RARG, RARS2, RASGEF1A, RASIP1, RASSF7, RASSF9, RAVER1, RBBP8, RBFOX2, RBKS, RBM3, RBM33, RBM5, RBMS1, RBP1, RBP4, RBP7, RBPMS, RBX1, RCE1, REM2, RENBP, REXO1, RFC4, RFK, RFTN1, RFX1, RGS10, RGS17, RGS21, RGS22, RGS9BP, RHCE, RHEB, RHEBL1, RHOBTB2, RHOQ, RHOV, RIC8B, RIN1, RIOK1, RIOK3, RIT2, RMC1, RMI2, RNASE13, RNASEH2A, RNF114, RNF122, RNF185, RNF220, RNF8, RPRD1B, RRM2, RWDD2B, SACK1B, SACK1H, SAMD15, SAPCD1, SARNP, SAXO1, SCAPER, SDE2, SH3GL1, SH3PXD2A, SH3PXD2B, SHD, SHLD2, SHOC1, SHOC2, SIRAL2, SKA1, SKA2, SLAIN1, SLC13A1, SLC14A1, SLC18A1, SLC19A1, SLC1A2, SLC20A1, SLC22A5, SLC23A2, SLC24A2, SLC24A4, SLC25A17, SLC25A18, SLC25A21, SLC25A24, SLC25A27, SLC25A37, SLC25A40, SLC26A5, SLC27A2, SLC29A4, SLC2A10, SLC2A14, SLC2A3, SLC35D3, SLC35F5, SLC37A3, SLC4A10, SLC66A2, SLC71A2, SLC7A11, SLC7A13, SLC8A1, SLC8B1, SLC9A2, SLCO1C1, SLCO4A1, SLFN14, SLITRK3, SLITRK5, SLITRK6, SLK, SMAD1, SMAD2, SMAD7, SMARCA4, SMARCA5, SMC1A, SMC2, SMC5, SMC6, SMCHD1, SMIM14, SMPD1, SMPD3, SMPD4, SMPDL3A, SMS, SMURF1, SMURF2, SNAP25, SNCB, SNN, SNRNP200, SNX33, SOWAHA, SPATA33, SRRT, SSR1, ST13, STPG1, SUPT20H, TAFA1, TAFA4, TCTN2, TEDC1, TENM1, TENT5B, TEPSIN, TEX26, TICRR, TIMM21, TIMM29, TLE5, TMEM204, TMEM230, TMEM260, TOP6BL, TP53AIP1, TPRA1, TRMT6, TTC39C, UPF1, UQCRC1, USP14, USP3, USP37, USP38, USP42, USP44, USP47, UTP25, VAMP3, VAPA, VBP1, VCF1, VGF, VN1R4, VPS13D, VTCN1, WDFY1, WDR26, WDR44, WDR64, WDR7, WDR76, WFDC6, WFDC9, WNK2, WNK3, XKR6, XKR7, XKR9, XPC, XPNPEP3, XRCC2, XRCC6, XYLT2, YEATS2, YIPF6, YTHDF1, YWHAB, ZAR1, ZBTB1, ZBTB14, ZBTB16, ZBTB2, ZBTB22, ZBTB34, ZBTB38, ZBTB4, ZBTB46, ZC3H14, ZC3H4, ZC3H7B, ZCCHC12, ZCCHC9, ZCWPW1, ZFP30, ZFP36L1, ZFP41, ZFP57, ZHX2, ZIK1, ZMIZ2, ZMYM3, ZMYND19, ZMYND8, ZNF101, ZNF107, ZNF117, ZNF124, ZNF132, ZNF136, ZNF154, ZNF217, ZNF26, ZNF3, ZNF300, ZNF324, ZNF334, ZNF354C, ZNF367, ZNF384, ZNF397, ZNF417, ZNF43, ZNF431, ZNF439, ZNF488, ZNF506, ZNF507, ZNF516, ZNF532, ZNF534, ZNF574, ZNF587, ZNF609, ZNF620, ZNF641, ZNF675, ZNF680, ZNF700, ZNF710, ZNF711, ZNF716, ZNF724, ZNF761, ZNF774, ZNF791, ZNF84, ZNF85, ZSCAN18, ZSWIM4
